Gene lists read by software from the paper's tables and supplementary files (Rummagene). Names were converted to human gene symbols, whatever the organism studied; row order is not kept.

Genes (24): MTNR1B, CREB1, IGF1, HTR1A, LEP, REST, SLC18A1, BDNF, APOE, MTHFR, NCAN, POMC, FTO, GNAS, PPP1R1B, ADRA2A, TLR4, CACNB2, CRY2, ITIH4, CACNA1D, ADRB1, TCF7L2, GSK3B
Column: tp2016261a.nxml--Pleiotropic_genes
Caption: **Table 1**  An overview of the 24 CMMDh genes shared between mood disorders and the cardiometabolic diseasesMTHFRCACNA1DCACNB2GNASADRB1RESTLEPADRA2ATCF7L2HTR1ACRY2MTNR1BIGF1FTOPOMCITIH4TLR4BDNFCREB1NCANGSK3BSLC18A1PPP1R1BAPOE

Paper: PMC5545727
